Source: Rummagene, which extracts columns of genes from supplementary tables. Genes are given as human symbols even where the study used another organism, and not in the table's order.

Genes (8): KDM6A, SF3B1, DNMT3A, TET2, PRPF8, NFE2, GATA2, BLM
Column: Table1.xlsx-Sheet1-Unnamed_8

Paper: PMC12327088
